Source: Rummagene, which extracts columns of genes from supplementary tables. Genes are given as human symbols even where the study used another organism, and not in the table's order.

Genes (1279): ABCA1 ABCA6 ABCA8 ABCB1 ABCB5 ABCC3 ABCC5 ABCD1 ABCG1 ABHD12 ABHD3 ABI3 ACADVL ACOT4 ACP2 ACP5 ACP6 ACSL1 ACSL5 ACVRL1 ADA ADAM10 ADAM28 ADAMTS6 ADAMTS9 ADCK2 ADCY3 ADCY7 ADI1 ADIPOR1 ADPGK ADRA2C ADRB2 AFAP1L1 AGPAT4 AGTR1 AIF1 AIM2 AKR1A1 AKR1B1 AKR1C3 ALDH1L1 ALDH6A1 ALDOC ALOX15B ALOX5 ALOX5AP ALPL AMDHD1 AMPD3 ANGPTL7 ANKRD1 ANKRD22 ANKRD29 ANKRD37 ANLN ANPEP AOAH AP1B1 AP2S1 APBB1IP APH1A APOBEC3G APOC1 APOE APOL3 APOL6 APOO AQP9 ARHGAP18 ARHGAP25 ARHGAP30 ARHGAP4 ARHGAP9 ARHGDIB ARHGEF3 ARL1 ARL15 ARL4C ARL6IP1 ARPC3 ARRB1 ARRB2 ARRDC3 ARRDC4 ASB2 ASGR1 ASPM ASRGL1 ATG16L2 ATG7 ATP2B1 ATP2B2 ATP6AP1 ATP6V0B ATP6V0C ATP6V0D1 ATP6V0D2 ATP6V1A ATP6V1B2 ATP8B4 AURKA B2M B3GNT2 B3GNT5 B4GALT5 BAMBI BATF BAZ1A BCAP31 BCAT1 BCL2A1 BHMT2 BID BIN1 BIN2 BIRC3 BLM BLNK BLOC1S2 BMP2K BNIP3 BST2 BTG2 BTK BTN3A2 BTN3A3 BUB1 C12orf57 C17orf75 C1GALT1 C1QA C1QB C1QC C1orf162 C2 C3AR1 C5AR1 C6orf62 C7 C8orf48 C9orf72 CA12 CA2 CABLES1 CADM1 CADM3 CALML4 CAMK2N1 CAPG CARD6 CARD8 CARTPT CASP1 CASP10 CASP5 CASZ1 CCDC14 CCDC18 CCDC69 CCL13 CCL18 CCL19 CCL2 CCL23 CCL4 CCL5 CCL8 CCNA2 CCNB1 CCNB1IP1 CCNB2 CCND2 CCR1 CCR2 CCR7 CCRL2 CD109 CD14 CD163 CD163L1 CD180 CD2 CD200R1 CD22 CD226 CD247 CD28 CD300A CD300C CD300LB CD300LF CD33 CD36 CD37 CD3D CD3E CD3G CD4 CD48 CD52 CD53 CD69 CD72 CD74 CD80 CD82 CD83 CD84 CD86 CD8A CD93 CD96 CDC42BPA CDC50A CDC7 CDCP1 CDKN3 CEBPA CEBPD CELSR1 CENPF CENPK CEP55 CETP CFD CFI CHD7 CHI3L1 CHIT1 CHKA CHMP4C CHN1 CHRNA1 CIDEB CITED4 CKAP2 CLDN1 CLDN7 CLEC10A CLEC11A CLEC12A CLEC1A CLEC2B CLEC2D CLEC4E CLEC5A CLEC7A CLIC2 CLIC5 CLMN CLN6 CLN8 CMA1 CMIP CMTM7 CNDP2 CNIH3 COL13A1 COL15A1 COL1A1 COL4A3 COL6A3 COLEC12 COMMD9 COQ2 CORO1A COTL1 COX7A1 COX7C COXFA4 CPA3 CPM CPS1 CPVL CR1 CRABP2 CREG1 CRIPT CRLF3 CRTAC1 CRYL1 CSDC2 CSF1 CSF1R CSF2RA CSF2RB CSF3R CSK CSRP2 CST6 CST7 CSTB CTNNAL1 CTSA CTSB CTSC CTSD CTSG CTSH CTSK CTSS CTSW CTSZ CXADR CXCL10 CXCL11 CXCL16 CXCL2 CXCL9 CXCR4 CXorf38 CYBA CYBB CYGB CYP1B1 CYP27A1 CYP2S1 CYP4F11 DAB2 DAGLB DAPK1 DAPK3 DAPP1 DBI DCK DCN DDIT4 DENND2D DES DHRS3 DHRS9 DLG5 DMXL2 DNAJB5 DNAJC5B DNASE2B DNER DNMT1 DOCK2 DOCK4 DOCK8 DOK2 DOK3 DPEP2 DPP4 DPY19L2 DPYD DSC2 DSE DTL DTX3L DUSP10 DUSP6 DYNC1I2 DYNLT3 DYSF EAF1 ECM1 EDEM2 EDNRB EFHD2 EFTUD2 EGR2 EIF4A2 ELF1 ELF4 ELMO1 ELOVL7 EMB EMILIN2 EMP1 EMP3 ENC1 ENPP4 ENTPD1 EOMES EPB41L3 EPHB2 EPHX1 EPHX2 EPM2AIP1 EPSTI1 ETV5 EVI2A EVI2B EZH2 F10 F13A1 FAM107B FAM124B FAM20A FBP1 FCER1G FCGR2A FCGR2B FCGRT FCHO2 FES FGD2 FGD3 FGD6 FGF2 FGF7 FGFRL1 FGR FHOD1 FKBP11 FLI1 FLT1 FMNL1 FMNL2 FOLR2 FPR1 FRAS1 FRRS1 FSCN1 FTH1 FUCA1 FXYD5 FYN FZD3 G6PD GAA GABBR1 GABRR1 GAD1 GALM GALNS GALNT1 GALNT12 GALNT6 GAS2L3 GAS7 GATM GBGT1 GBP4 GBP5 GCH1 GCHFR GCLC GCNT1 GFPT2 GFRA2 GGA2 GIMAP2 GIMAP4 GIMAP6 GIMAP7 GIMAP8 GK5 GLA GLB1L GLRX GLS GLUL GM2A GMFG GMIP GMPR GNA15 GNG2 GNGT2 GNLY GNPDA1 GNPTAB GNPTG GNRH1 GNS GOLGA2 GPD1L GPNMB GPR132 GPR137B GPR171 GPR174 GPR34 GPR65 GPR84 GPRIN3 GPSM3 GPX1 GRB2 GREM1 GRINA GRN GSG1L GSTO1 GTF3A GUSB GZMA GZMH GZMK HAMP HAS2 HAVCR2 HCK HCLS1 HCST HDDC2 HEATR3 HERC6 HEXB HEXIM1 HHEX HIF1A HIGD1A HIGD2A HK2 HK3 HLA-DMA HLA-DMB HLA-DOA HLA-DPA1 HLA-DPB1 HLA-DQB1 HLA-DQB2 HLA-F HMGCS1 HMMR HMOX1 HOMER1 HPD HPSE HS2ST1 HS3ST2 HSD17B14 HSD3B7 HSPA6 HSPBAP1 HTRA4 HVCN1 IBSP ICAM1 ICAM2 ICOS ID2 IDH2 IER3 IFI16 IFI27 IFI35 IFI44 IFI44L IFIH1 IFIT1 IFIT2 IFIT3 IFITM1 IFNAR2 IFNGR1 IFNGR2 IGF1 IGF2R IGFBP4 IGFBPL1 IGSF21 IGSF6 IKZF1 IKZF3 IL10 IL10RA IL10RB IL12RB2 IL13RA2 IL17RA IL18 IL18R1 IL18RAP IL1B IL1RAP IL2RA IL2RB IL2RG IL32 IL6 IL6R IL7 IL7R IMMP2L INPP5D IQGAP2 IRF1 IRF5 IRF8 IRS1 IRS2 ISG20 ITGA2 ITGA4 ITGA5 ITGA6 ITGAD ITGAL ITGAM ITGAX ITGB2 ITGB7 ITK ITLN1 ITM2C ITPR1 ITPR2 ITPR3 JARID2 JUNB KBTBD3 KBTBD8 KCNA3 KCNAB2 KCNJ5 KCNJ8 KCNK17 KCNN4 KCTD12 KCTD5 KEL KHDRBS3 KIAA0319 KIF11 KIF14 KIF15 KIF20A KLF15 KLHL6 KLRF1 KLRG1 KMO KNTC1 KPNA2 KYNU L1CAM L3MBTL3 LACTB LAIR1 LAMA4 LAPTM5 LAT2 LCP1 LCP2 LDLRAD3 LGALS3 LGALS3BP LGALS9 LGMN LGR4 LHFPL2 LILRA2 LILRA3 LILRA6 LILRB1 LILRB2 LILRB4 LILRB5 LMNB1 LPL LPXN LRRC15 LRRC25 LRRC39 LRRC8D LSP1 LST1 LUM LY6E LY86 LY9 LYN LYPLA1 LYZ M6PR MACF1 MAF MAFB MAGED2 MAN1A1 MAN1C1 MAN2B1 MAOA MAP3K8 MAP4K1 MAPK13 MAPKAPK3 MARCKS MARCO MATK MBNL3 MCM5 MCOLN1 MCOLN2 MCTP1 ME2 MELK MERTK METRNL METTL5 MFHAS1 MFNG MFSD1 MGAT1 MGAT4A MGAT4B MGLL MGST3 MICA MICAL1 MKI67 MKNK1 MLKL MLPH MMD MMP1 MMP11 MMP12 MMP19 MMP7 MMP8 MMP9 MNDA MORF4L2 MOXD1 MPDU1 MPP1 MRC1 MRO MRPL33 MS4A2 MS4A4A MS4A6A MSR1 MTMR14 MTSS1 MTTP MX1 MX2 MXRA5 MYC MYD88 MYO1F MYO1G MYO5A MYO9A MYOC MYOT MYOZ1 NAGA NAGK NAIP NAP1L5 NAV2 NBEA NCAPG NCF2 NCF4 NCKAP1L NDC80 NDN NDRG1 NDRG2 NDUFB6 NECAP2 NEDD4L NEK6 NETO2 NEU1 NFE2L3 NFKBIA NFKBIE NINJ2 NKG7 NLN NLRC4 NLRC5 NLRP12 NLRP3 NME7 NOD2 NPC1 NPL NPTX2 NPY5R NR1H3 NRIP3 NRP1 NRP2 NTAN1 NUDT14 NUF2 NUP210 NUPR1 NUSAP1 OAF OAS1 OAS2 OAS3 OAZ1 OCA2 OCIAD2 ODC1 OGFRL1 OLFML2B OLR1 OPN3 OSBPL11 OSBPL3 OSBPL8 OSCAR P2RX4 P2RX7 P2RY10 P2RY13 P2RY8 P4HA1 PAG1 PALMD PAPLN PAPSS2 PARP12 PARP14 PARP15 PARP4 PARP9 PARVB PARVG PCK2 PCSK6 PDCD1LG2 PDE2A PDE4B PDE7A PDIA4 PDPN PDXK PDZD2 PECAM1 PELI1 PEPD PER2 PERP PFDN4 PFKFB4 PGBD5 PGD PGK1 PGM1 PHGDH PHLDA1 PHYHIPL PIK3AP1 PIK3CB PIK3CD PIK3CG PIK3R5 PILRA PITPNB PITPNC1 PJA2 PKD2L1 PKIB PLA2G2D PLA2G7 PLAC8 PLAT PLAU PLAUR PLCB2 PLCG2 PLD3 PLD5 PLEK PLEK2 PLEKHA3 PLEKHB2 PLOD1 PLSCR1 PLTP PLXDC1 PLXNC1 PLXND1 PMAIP1 PNOC POR POSTN PPARG PPIF PPM1K PPM1M PPP1CA PPP1CB PPP2CB PPT1 PRC1 PRCP PRDM1 PREX1 PRF1 PRKAB2 PRKCD PRKCH PRKCQ PRKRA PRKX PRR11 PRRT2 PRTFDC1 PSAP PSAT1 PSD3 PSD4 PSMB10 PSMB8 PSMB9 PTGDS PTGER2 PTGER4 PTGFR PTGS1 PTK2B PTPN22 PTPN6 PTPN7 PTPRC PTPRCAP PTPRD PTPRE PTPRJ PTTG1 PYCARD PYGL PYHIN1 QPCT RAB20 RAB3IL1 RAB42 RAB5C RAC2 RAD51AP1 RALA RALGDS RAMP1 RAP2B RAPGEF1 RARRES1 RASD2 RASGEF1B RASGRP1 RASGRP3 RASL11A RASSF2 RASSF4 RASSF5 RB1 RBM24 RBP1 RCSD1 RDH10 REEP3 REEP4 REL RELB RENBP RGL1 RGS1 RGS10 RGS16 RGS17 RGS18 RGS19 RHBDF2 RHOB RHOBTB3 RHOG RHOU RIMS3 RIPK3 RNASE1 RNASE2 RNASE6 RNASET2 RNF125 RNF130 RNF135 RNF141 RNF149 RNF213 RNPEP ROR2 RPL22 RPL39L RPN1 RPS6KA1 RRAGD RRM2 RSAD2 RTN1 RTP4 S100A11 SALL2 SAMD3 SAMD9L SAMHD1 SAMSN1 SAT1 SBNO2 SCAMP2 SCARB1 SCD SCIN SCO2 SCRG1 SCRN1 SCUBE1 SDC1 SDC3 SDCBP SDS SEC14L1 SECTM1 SELL SELPLG SEMA3A SEMA3B SEMA4A SEMA4D SERPINA1 SERPINE2 SERPINF1 SFMBT2 SFRP1 SFRP2 SGPL1 SH2B3 SH2D1A SH3BGRL3 SH3BP2 SH3KBP1 SHC3 SHCBP1 SIDT1 SIDT2 SIGLEC1 SIGLEC7 SIGLEC9 SIPA1L2 SIRPA SIRPB1 SKAP1 SKAP2 SLA SLAMF6 SLAMF7 SLAMF8 SLAMF9 SLC10A4 SLC11A1 SLC11A2 SLC12A7 SLC12A8 SLC15A3 SLC16A10 SLC16A6 SLC16A9 SLC1A3 SLC20A1 SLC25A19 SLC25A43 SLC27A1 SLC28A3 SLC29A3 SLC2A1 SLC2A5 SLC2A8 SLC2A9 SLC31A1 SLC31A2 SLC35F2 SLC36A1 SLC39A11 SLC39A8 SLC3A2 SLC4A8 SLC61A1 SLC67A1 SLC6A6 SLC7A7 SLC7A8 SLC9A9 SLCO2B1 SLCO4A1 SLFN11 SLFN5 SMPDL3A SNAP25 SNCA SNTB1 SNX10 SNX7 SOCS3 SOD2 SPHK1 SPI1 SPINT2 SPN SPOCD1 SPOCK2 SPON1 SPP1 SQSTM1 SRGAP2 SRGN SSH2 ST14 ST3GAL6 ST6GALNAC2 ST8SIA4 STAB1 STARD3NL STARD8 STAT1 STAT4 STAT5A STC2 STEAP4 STK10 STK17B STK39 STRN3 STX11 STXBP2 SUB1 SULF2 SUSD1 SV2B SYK SYT11 SYTL3 TACC3 TAGAP TAGLN2 TAP2 TAPBP TAPBPL TARP TBC1D10C TBC1D14 TBC1D2 TBC1D8 TBC1D9 TBXAS1 TCEAL1 TCEAL7 TCIRG1 TCN2 TDRD9 TEP1 TFCP2L1 TFEC TFRC TGFB3 TGFBI THBD THBS1 THY1 TIAM1 TIGD7 TIMD4 TIMP1 TIMP4 TIPARP TIPE1 TLE1 TLR1 TLR2 TLR5 TLR6 TLR7 TLR8 TMC6 TMEM106C TMEM119 TMEM123 TMEM140 TMEM14A TMEM154 TMEM156 TMEM163 TMEM176A TMEM26 TMEM37 TMEM51 TMEM71 TMEM86A TMEM98 TMSB10 TNC TNFAIP2 TNFAIP3 TNFRSF10A TNFRSF11A TNFRSF14 TNFRSF17 TNFRSF1B TNFRSF21 TNFRSF9 TNFSF10 TNFSF13B TNFSF8 TOMM40 TOP2A TOR3A TP53BP2 TP53I3 TPI1 TPP1 TPST2 TPX2 TRAF3 TRAF3IP3 TRAK2 TRAT1 TREM1 TREM2 TRERF1 TRIB1 TRIM14 TRPM2 TRPV2 TRPV4 TSPAN13 TSPAN14 TSPAN15 TSPAN33 TSPAN4 TTC14 TTK TTYH3 TXK TXNIP TYMS TYROBP UAP1L1 UCP2 UGCG UNC93B1 USP53 VAMP8 VAV1 VAV3 VEGFA VEGFC VENTX VMO1 VNN1 VNN2 VPS13A VSIG4 WAS WASF3 WDR19 WIPF1 WWP1 XAF1 ZC3H7A ZFAND1 ZFP14 ZFP36 ZFYVE16 ZFYVE21 ZFYVE26 ZMPSTE24 ZNF217 ZNF248 ZNF267 ZNF34 ZNF366 ZNF471 ZRANB2 ZSCAN18 ZWINT
Column: Table3.xlsx-Data-geneSymbol

Genes (1133): AADAT AARS2 AASS ABAT ABCA9 ABCB10 ABCB6 ABCB7 ABCB8 ABCD1 ABCD2 ABCD3 ABHD10 ABHD11 ACAA1 ACAA2 ACACA ACACB ACAD10 ACAD11 ACAD8 ACAD9 ACADL ACADM ACADS ACADSB ACADVL ACAT1 ACCS ACLY ACO2 ACOD1 ACOT11 ACOT13 ACOT2 ACOT7 ACOT9 ACP6 ACSF2 ACSF3 ACSL1 ACSL6 ACSM1 ACSM2A ACSM2B ACSM3 ACSM4 ACSM5 ACSS1 ACSS3 ADCK1 ADCK2 ADCK5 ADCY10 ADHFE1 AFG1L AFG3L2 AGK AGMAT AGPAT4 AGPAT5 AGXT AGXT2 AHCYL1 AIFM1 AIFM2 AIFM3 AK2 AK3 AK4 AKAP1 AKAP10 AKR1B10 AKR7A2 ALAS1 ALAS2 ALDH18A1 ALDH1B1 ALDH1L1 ALDH1L2 ALDH2 ALDH3A2 ALDH4A1 ALDH5A1 ALDH6A1 ALDH7A1 ALDH9A1 ALKBH1 ALKBH7 AMACR AMT ANGEL2 ANTKMT APEX1 APOO APOOL ARF5 ARG2 ARL2 ARMC10 ARMCX1 ARMCX2 ARMCX3 ARMCX6 ASPNAT ATAD1 ATAD3A ATAD3B ATP23 ATP5F1A ATP5F1B ATP5F1C ATP5F1D ATP5F1E ATP5IF1 ATP5MC1 ATP5MC2 ATP5MC3 ATP5ME ATP5MF ATP5MF-PTCD1 ATP5MG ATP5MJ ATP5MK ATP5PB ATP5PD ATP5PF ATP5PO ATPAF1 ATPAF2 ATPSCKMT AUH AURKAIP1 BAD BAK1 BAX BBC3 BCAT2 BCKDHA BCKDHB BCKDK BCL2 BCL2A1 BCL2L1 BCL2L10 BCL2L11 BCL2L13 BCL2L2 BCO2 BCS1L BDH1 BID BIK BLOC1S1 BNIP3 BNIP3L BOK BOLA1 BOLA3 BPHL C15orf61 C1QBP C2orf69 C5orf63 C6orf136 C8orf82 CA5A CA5B CARS2 CASP3 CASP8 CASP9 CAT CBR3 CBR4 CCDC127 CCDC51 CCDC90B CDK5RAP1 CEP89 CHCHD1 CHCHD10 CHCHD2 CHCHD3 CHCHD4 CHCHD5 CHCHD6 CHCHD7 CHDH CHPT1 CISD1 CISD3 CKMT1A CKMT1B CKMT2 CLPB CLPP CLPX CLYBL CMC1 CMC2 CMC4 CMPK2 COA1 COA3 COA4 COA5 COA6 COA7 COA8 COASY COMT COMTD1 COQ10A COQ10B COQ2 COQ3 COQ4 COQ5 COQ6 COQ7 COQ8A COQ8B COQ9 COX10 COX11 COX14 COX15 COX16 COX17 COX18 COX19 COX20 COX4I1 COX4I2 COX5A COX5B COX6A1 COX6A2 COX6B1 COX6B2 COX6C COX7A1 COX7A2 COX7A2L COX7B COX7B2 COX7C COX8A COX8C COXFA4 COXFA4L3 CPOX CPS1 CPT1A CPT1B CPT1C CPT2 CRAT CRLS1 CROT CRY1 CRYZ CS CSKMT CYB5B CYB5R3 CYC1 CYCS CYP11A1 CYP11B1 CYP11B2 CYP24A1 CYP27A1 CYP27B1 D2HGDH DAP3 DARS2 DBI DBT DCAKD DCXR DDX28 DECR1 DELE1 DGLUCY DGUOK DHODH DHRS1 DHRS2 DHRS4 DHRS7B DHTKD1 DHX30 DIABLO DLAT DLD DLST DMAC1 DMAC2 DMAC2L DMGDH DMPK DNA2 DNAJA3 DNAJC11 DNAJC15 DNAJC19 DNAJC28 DNAJC30 DNAJC4 DNLZ DNM1L DTYMK DUS2 DUT EARS2 ECH1 ECHDC1 ECHDC2 ECHDC3 ECHS1 ECI1 ECI2 ECSIT EFHD1 EHHADH ELAC2 ENDOG EPHX2 ERAL1 ETFA ETFB ETFBKMT ETFDH ETFRF1 ETHE1 EXD2 EXOG FABP1 FAHD1 FAHD2A FAM162A FAM185A FARS2 FASN FASTK FASTKD1 FASTKD2 FASTKD3 FASTKD4 FASTKD5 FBXL4 FDPS FDX1 FDX2 FDXR FECH FH FHIT FIS1 FKBP10 FKBP8 FLAD1 FMC1 FOXRED1 FPGS FTH1 FTMT FUNDC1 FUNDC2 FXN GADD45GIP1 GARS1 GATB GATC GATD3 GATM GCAT GCDH GCSH GDAP1 GFER GFM1 GFM2 GHITM GLDC GLOD4 GLRX2 GLRX5 GLS GLS2 GLUD1 GLUD2 GLYAT GLYCTK GOLPH3 GOT2 GPAM GPAT2 GPD2 GPT2 GPX1 GPX4 GRHPR GRPEL1 GRPEL2 GRSF1 GSR GSTK1 GSTZ1 GTPBP10 GTPBP3 GTPBP6 GUF1 GUK1 HADH HADHA HADHB HAGH HAO2 HARS2 HCCS HDHD3 HDHD5 HEBP1 HEMK1 HIBADH HIBCH HIGD1A HIGD2A HINT1 HINT2 HINT3 HMGCL HMGCS2 HOGA1 HPDL HSCB HSD17B10 HSD17B4 HSD17B8 HSDL1 HSDL2 HSPA9 HSPD1 HSPE1 HTATIP2 HTD2 HTRA2 IARS2 IBA57 IDE IDH2 IDH3A IDH3B IDH3G IDI1 IFI27 IMMP1L IMMP2L IMMT ISCA1 ISCA2 ISCU ISOC2 IVD KARS1 KGD4 KMO KYAT3 L2HGDH LACTB LACTB2 LAP3 LARS2 LDHAL6B LDHB LDHD LETM1 LETM2 LETMD1 LIAS LIG3 LIPT1 LIPT2 LONP1 LRPPRC LYPLA1 LYPLAL1 LYRM1 LYRM2 LYRM4 LYRM7 LYRM9 MACROD1 MAIP1 MALSU1 MAOA MAOB MARCHF5 MARS2 MAVS MCAT MCCC1 MCCC2 MCCD1 MCEE MCL1 MCRIP2 MCU MCUB MCUR1 MDH2 ME2 ME3 MECR METAP1D METTL15 METTL17 METTL4 METTL5 METTL8 MFF MFN1 MFN2 MGARP MGME1 MGST1 MGST3 MICOS10 MICOS13 MICU1 MICU2 MICU3 MIEF1 MIEF2 MIGA1 MIGA2 MIMS1 MIMS2 MIPEP MISO1 MIX23 MLYCD MMAA MMAB MMADHC MMUT MOCS1 MPC1 MPC1L MPC2 MPST MPV17 MPV17L MPV17L2 MRM1 MRM2 MRM3 MRPL1 MRPL10 MRPL11 MRPL12 MRPL13 MRPL14 MRPL15 MRPL16 MRPL17 MRPL18 MRPL19 MRPL2 MRPL20 MRPL21 MRPL22 MRPL23 MRPL24 MRPL27 MRPL28 MRPL3 MRPL30 MRPL32 MRPL33 MRPL34 MRPL35 MRPL36 MRPL37 MRPL38 MRPL39 MRPL4 MRPL40 MRPL41 MRPL42 MRPL43 MRPL44 MRPL45 MRPL46 MRPL47 MRPL48 MRPL49 MRPL50 MRPL51 MRPL52 MRPL53 MRPL54 MRPL55 MRPL57 MRPL58 MRPL9 MRPS10 MRPS11 MRPS12 MRPS14 MRPS15 MRPS16 MRPS17 MRPS18A MRPS18B MRPS18C MRPS2 MRPS21 MRPS22 MRPS23 MRPS24 MRPS25 MRPS26 MRPS27 MRPS28 MRPS30 MRPS31 MRPS33 MRPS34 MRPS35 MRPS5 MRPS6 MRPS7 MRPS9 MRRF MRS2 MSRA MSRB2 MSRB3 MT-ATP6 MT-ATP8 MT-CO1 MT-CO2 MT-CO3 MT-CYB MT-ND1 MT-ND2 MT-ND3 MT-ND4 MT-ND4L MT-ND5 MT-ND6 MTARC1 MTARC2 MTCH1 MTCH2 MTERF1 MTERF2 MTERF3 MTERF4 MTFMT MTFP1 MTFR1 MTFR1L MTFR2 MTG1 MTG2 MTHFD1L MTHFD2 MTHFD2L MTHFS MTIF2 MTIF3 MTO1 MTPAP MTRES1 MTRF1 MTRF1L MTRFR MTX1 MTX2 MTX3 MUL1 MUTYH MYG1 MYO19 NADK2 NAGS NARS2 NAXD NAXE NBR1 NDUFA1 NDUFA10 NDUFA11 NDUFA12 NDUFA13 NDUFA2 NDUFA3 NDUFA5 NDUFA6 NDUFA7 NDUFA8 NDUFA9 NDUFAB1 NDUFAF1 NDUFAF2 NDUFAF3 NDUFAF4 NDUFAF5 NDUFAF6 NDUFAF7 NDUFAF8 NDUFB1 NDUFB10 NDUFB11 NDUFB2 NDUFB3 NDUFB4 NDUFB5 NDUFB6 NDUFB7 NDUFB8 NDUFB9 NDUFC1 NDUFC2 NDUFS1 NDUFS2 NDUFS3 NDUFS4 NDUFS5 NDUFS6 NDUFS7 NDUFS8 NDUFV1 NDUFV2 NDUFV3 NEU4 NFS1 NFU1 NGRN NIF3L1 NIPSNAP1 NIPSNAP2 NIPSNAP3A NIPSNAP3B NIT1 NIT2 NLN NLRX1 NME3 NME4 NME6 NMNAT3 NNT NOA1 NOCT NRDC NSUN2 NSUN3 NSUN4 NT5DC2 NT5DC3 NT5M NTHL1 NUBPL NUDT13 NUDT19 NUDT2 NUDT5 NUDT6 NUDT8 NUDT9 OAT OCIAD1 OCIAD2 OGDH OGDHL OGG1 OMA1 OPA1 OPA3 OSBPL1A OSGEPL1 OTC OXA1L OXCT1 OXCT2 OXLD1 OXNAD1 OXR1 OXSM PABPC5 PAICS PAM16 PANK2 PARK7 PARL PARS2 PC PCBD2 PCCA PCCB PCK2 PDE12 PDE2A PDF PDHA1 PDHA2 PDHB PDHX PDK1 PDK2 PDK3 PDK4 PDP1 PDP2 PDPR PDSS1 PDSS2 PET100 PET117 PEX11B PGAM5 PGS1 PHB1 PHB2 PHYH PICK1 PIF1 PIGBOS1 PINK1 PISD PITRM1 PLD6 PLGRKT PLPBP PLSCR3 PMAIP1 PMPCA PMPCB PNKD PNPLA8 PNPO PNPT1 POLB POLDIP2 POLG POLG2 POLQ POLRMT PPA2 PPIF PPM1K PPOX PPTC7 PRDX2 PRDX3 PRDX4 PRDX5 PRDX6 PRELID1 PRELID2 PRELID3A PRELID3B PREPL PRIMPOL PRKACA PRKN PRODH PRODH2 PRORP PRSS35 PRXL2A PTCD1 PTCD2 PTCD3 PTGES2 PTGR3 PTPMT1 PTRH1 PTRH2 PUS1 PUSL1 PXMP2 PXMP4 PYCR1 PYCR2 PYURF QDPR QRSL1 QTRT1 RAB24 RAB5IF RARS2 RBFA RCC1L RDH13 RDH14 RECQL4 REXO2 RFK RHOT1 RHOT2 RIDA RMDN1 RMDN3 RMND1 RNASEH1 ROMO1 RPIA RPUSD3 RPUSD4 RSAD1 RTL10 RTN4IP1 SAMM50 SARDH SARS2 SCO1 SCO2 SCP2 SDHA SDHAF1 SDHAF2 SDHAF3 SDHAF4 SDHB SDHC SDHD SDR39U1 SDSL SELENOO SEPTIN4 SERAC1 SERHL2 SETD9 SFXN1 SFXN2 SFXN3 SFXN4 SFXN5 SHMT2 SIRT3 SIRT4 SIRT5 SLC25A1 SLC25A10 SLC25A11 SLC25A12 SLC25A13 SLC25A14 SLC25A15 SLC25A16 SLC25A18 SLC25A19 SLC25A20 SLC25A21 SLC25A22 SLC25A23 SLC25A24 SLC25A25 SLC25A26 SLC25A27 SLC25A28 SLC25A29 SLC25A3 SLC25A30 SLC25A31 SLC25A32 SLC25A33 SLC25A34 SLC25A35 SLC25A36 SLC25A37 SLC25A38 SLC25A39 SLC25A4 SLC25A40 SLC25A41 SLC25A42 SLC25A43 SLC25A44 SLC25A45 SLC25A46 SLC25A47 SLC25A48 SLC25A5 SLC25A51 SLC25A52 SLC25A53 SLC25A6 SLC30A9 SLC8B1 SLIRP SMDT1 SMIM20 SMIM8 SNAP29 SND1 SOD1 SOD2 SPATA19 SPATA20 SPG7 SPHK2 SPHKAP SPIRE1 SPR SPRYD4 SPTLC2 SQOR SSBP1 STAR STARD7 STOM STOML2 STX17 STYXL1 SUCLA2 SUCLG1 SUCLG2 SUGCT SUOX SUPV3L1 SURF1 SYNJ2BP TACO1 TAMM41 TARS2 TCAIM TDRKH TEFM TFAM TFB1M TFB2M THEM4 THEM5 THG1L THNSL1 TIMCC TIMM10 TIMM10B TIMM13 TIMM17A TIMM17B TIMM21 TIMM22 TIMM23 TIMM29 TIMM44 TIMM50 TIMM8A TIMM8B TIMM9 TIMMDC1 TK2 TMEM11 TMEM126A TMEM126B TMEM143 TMEM14C TMEM177 TMEM186 TMEM205 TMEM65 TMEM70 TMLHE TOMM20 TOMM20L TOMM22 TOMM34 TOMM40 TOMM40L TOMM5 TOMM6 TOMM7 TOMM70 TOP1MT TOP3A TRAP1 TRIAP1 TRIT1 TRMT1 TRMT10C TRMT2B TRMT5 TRMT61B TRMU TRNT1 TRUB2 TSFM TSPO TST TSTD1 TTC19 TUFM TWNK TXN2 TXNRD1 TXNRD2 UCP1 UCP2 UCP3 UNG UQCC1 UQCC2 UQCC3 UQCC4 UQCR10 UQCR11 UQCRB UQCRC1 UQCRC2 UQCRFS1 UQCRH UQCRQ USP30 VARS2 VDAC1 VDAC2 VDAC3 VPS13D VWA8 WARS2 XPNPEP3 YARS2 YBEY YME1L1 YRDC
Column: Table4.xlsx-Data-Symbol

Genes (1062): AADAT AARS2 AASS ABAT ABCA9 ABCB10 ABCB6 ABCB7 ABCB8 ABCD1 ABCD2 ABCD3 ABHD10 ABHD11 ACAA1 ACAA2 ACACB ACAD10 ACAD11 ACAD8 ACAD9 ACADL ACADM ACADS ACADSB ACADVL ACAT1 ACCS ACLY ACO2 ACOD1 ACOT11 ACOT13 ACOT2 ACOT7 ACOT9 ACP6 ACSF2 ACSF3 ACSL1 ACSL6 ACSM1 ACSM2A ACSM2B ACSM3 ACSM4 ACSM5 ACSS1 ACSS3 ADCK1 ADCK2 ADCY10 ADHFE1 AFG1L AFG3L2 AGMAT AGPAT4 AGXT AGXT2 AHCYL1 AIFM1 AIFM2 AIFM3 AK2 AK3 AK4 AKAP1 AKAP10 AKR1B10 AKR7A2 ALAS1 ALAS2 ALDH18A1 ALDH1B1 ALDH1L1 ALDH1L2 ALDH2 ALDH3A2 ALDH4A1 ALDH5A1 ALDH6A1 ALDH7A1 ALDH9A1 ALKBH1 ALKBH7 AMACR AMT ANGEL2 ANTKMT APEX1 APOO APOOL ARF5 ARG2 ARL2 ARMCX1 ARMCX2 ARMCX3 ARMCX6 ASPNAT ATAD3A ATAD3B ATP5F1A ATP5F1B ATP5F1C ATP5F1D ATP5F1E ATP5MC1 ATP5MC2 ATP5MC3 ATP5ME ATP5MF ATP5MF-PTCD1 ATP5MG ATP5MJ ATP5MK ATP5PB ATP5PD ATP5PF ATP5PO ATPAF1 ATPAF2 ATPSCKMT AUH AURKAIP1 BAD BAK1 BAX BBC3 BCAT2 BCKDHA BCKDHB BCKDK BCL2 BCL2A1 BCL2L1 BCL2L10 BCL2L11 BCL2L13 BCL2L2 BCO2 BCS1L BID BIK BLOC1S1 BNIP3 BNIP3L BOK BOLA1 BOLA3 BPHL C15orf61 C1QBP C2orf69 C5orf63 C8orf82 CA5A CA5B CARS2 CASP3 CASP8 CASP9 CAT CBR3 CBR4 CCDC127 CCDC51 CCDC90B CDK5RAP1 CEP89 CHCHD1 CHCHD2 CHCHD3 CHCHD4 CHCHD5 CHCHD6 CHCHD7 CHDH CHPT1 CISD1 CKMT1A CKMT1B CKMT2 CLPB CLPP CLPX CLYBL CMC1 CMC2 CMC4 CMPK2 COA1 COA3 COA4 COA5 COA6 COA7 COA8 COASY COMT COMTD1 COQ10A COQ10B COQ2 COQ3 COQ4 COQ5 COQ6 COQ7 COQ8A COQ8B COQ9 COX10 COX11 COX14 COX15 COX16 COX17 COX18 COX19 COX20 COX4I1 COX4I2 COX5A COX5B COX6A1 COX6A2 COX6B1 COX6B2 COX6C COX7A1 COX7A2 COX7A2L COX7B COX7B2 COX7C COX8A COXFA4 COXFA4L3 CPOX CPS1 CPT1A CPT1B CPT1C CPT2 CRAT CRLS1 CROT CRY1 CRYZ CS CSKMT CYB5B CYB5R3 CYC1 CYCS CYP11B1 CYP11B2 CYP24A1 CYP27A1 CYP27B1 D2HGDH DAP3 DARS2 DBI DBT DCAKD DCXR DDX28 DECR1 DELE1 DGLUCY DGUOK DHODH DHRS2 DHRS7B DHTKD1 DHX30 DIABLO DLAT DLD DLST DMAC1 DMAC2 DMAC2L DMGDH DMPK DNA2 DNAJC11 DNAJC15 DNAJC19 DNAJC30 DNAJC4 DNLZ DNM1L DTYMK DUS2 DUT EARS2 ECHDC1 ECHDC2 ECHDC3 ECHS1 ECI1 ECI2 ECSIT EFHD1 EHHADH ELAC2 ENDOG EPHX2 ERAL1 ETFA ETFB ETFBKMT ETFDH ETFRF1 ETHE1 EXD2 EXOG FABP1 FAHD1 FAHD2A FAM162A FAM185A FARS2 FASN FASTK FASTKD1 FASTKD2 FASTKD3 FASTKD4 FASTKD5 FBXL4 FDPS FDX1 FDX2 FDXR FECH FH FHIT FIS1 FKBP10 FKBP8 FLAD1 FMC1 FOXRED1 FPGS FTH1 FTMT FUNDC1 FUNDC2 FXN GADD45GIP1 GARS1 GATB GATC GATD3 GATM GCAT GCDH GCSH GDAP1 GFER GFM1 GFM2 GHITM GLDC GLOD4 GLRX2 GLRX5 GLS GLS2 GLUD1 GLYAT GLYCTK GOLPH3 GOT2 GPAM GPAT2 GPD2 GPT2 GPX1 GPX4 GRHPR GRPEL1 GRPEL2 GRSF1 GSR GSTK1 GSTZ1 GTPBP10 GTPBP3 GTPBP6 GUF1 GUK1 HADH HADHA HADHB HAGH HAO2 HARS2 HCCS HDHD3 HDHD5 HEBP1 HEMK1 HIBADH HIBCH HIGD1A HIGD2A HINT1 HINT2 HINT3 HMGCL HMGCS2 HOGA1 HPDL HSCB HSD17B10 HSD17B4 HSDL1 HSDL2 HSPA9 HSPD1 HSPE1 HTATIP2 HTD2 HTRA2 IARS2 IBA57 IDE IDH2 IDH3A IDH3B IDH3G IDI1 IMMP1L IMMP2L IMMT ISCA1 ISCA2 ISCU ISOC2 IVD KARS1 KMO KYAT3 L2HGDH LACTB LACTB2 LAP3 LARS2 LDHAL6B LDHB LDHD LETM1 LETM2 LETMD1 LIAS LIG3 LIPT1 LIPT2 LONP1 LRPPRC LYPLA1 LYPLAL1 LYRM1 LYRM2 LYRM4 LYRM7 LYRM9 MACROD1 MAIP1 MALSU1 MAOA MAOB MARCHF5 MARS2 MAVS MCAT MCCC1 MCEE MCL1 MCRIP2 MCU MCUB MCUR1 MDH2 ME2 ME3 MECR METAP1D METTL15 METTL17 METTL4 METTL5 METTL8 MFF MFN1 MFN2 MGARP MGME1 MGST1 MGST3 MICOS10 MICOS13 MICU1 MICU2 MICU3 MIEF1 MIGA1 MIGA2 MIMS1 MIMS2 MIPEP MISO1 MIX23 MLYCD MMAA MMAB MMADHC MMUT MOCS1 MPC1 MPC1L MPC2 MPST MPV17 MPV17L2 MRM2 MRM3 MRPL1 MRPL10 MRPL11 MRPL12 MRPL13 MRPL14 MRPL15 MRPL16 MRPL17 MRPL18 MRPL19 MRPL2 MRPL20 MRPL21 MRPL22 MRPL24 MRPL27 MRPL28 MRPL3 MRPL30 MRPL32 MRPL33 MRPL34 MRPL35 MRPL36 MRPL37 MRPL38 MRPL39 MRPL4 MRPL40 MRPL41 MRPL42 MRPL43 MRPL44 MRPL46 MRPL47 MRPL48 MRPL49 MRPL50 MRPL51 MRPL52 MRPL53 MRPL54 MRPL55 MRPL57 MRPL58 MRPL9 MRPS10 MRPS11 MRPS14 MRPS15 MRPS16 MRPS17 MRPS18A MRPS18C MRPS2 MRPS21 MRPS22 MRPS23 MRPS24 MRPS25 MRPS26 MRPS27 MRPS28 MRPS30 MRPS31 MRPS33 MRPS34 MRPS35 MRPS5 MRPS6 MRPS7 MRPS9 MRRF MRS2 MSRB2 MSRB3 MTARC1 MTARC2 MTCH1 MTERF1 MTERF2 MTERF3 MTERF4 MTFMT MTFP1 MTFR1 MTFR1L MTFR2 MTG1 MTG2 MTHFD1L MTHFD2 MTHFD2L MTHFS MTIF2 MTIF3 MTO1 MTPAP MTRES1 MTRF1 MTRF1L MTRFR MTX1 MTX2 MTX3 MUL1 MUTYH MYG1 NADK2 NAGS NARS2 NAXD NAXE NBR1 NDUFA1 NDUFA10 NDUFA11 NDUFA12 NDUFA13 NDUFA2 NDUFA5 NDUFA7 NDUFA8 NDUFA9 NDUFAB1 NDUFAF1 NDUFAF2 NDUFAF3 NDUFAF4 NDUFAF5 NDUFAF6 NDUFAF7 NDUFAF8 NDUFB1 NDUFB10 NDUFB11 NDUFB2 NDUFB3 NDUFB4 NDUFB5 NDUFB6 NDUFB7 NDUFB8 NDUFB9 NDUFC1 NDUFC2 NDUFS2 NDUFS4 NDUFS5 NDUFS6 NDUFS7 NDUFS8 NDUFV1 NDUFV2 NDUFV3 NFS1 NFU1 NGRN NIF3L1 NIPSNAP1 NIPSNAP2 NIPSNAP3A NIPSNAP3B NIT1 NIT2 NLN NLRX1 NME3 NME4 NME6 NMNAT3 NNT NOA1 NOCT NRDC NSUN2 NSUN3 NSUN4 NT5DC2 NT5DC3 NT5M NTHL1 NUBPL NUDT13 NUDT19 NUDT2 NUDT5 NUDT6 NUDT8 NUDT9 OAT OCIAD1 OCIAD2 OGDH OGDHL OGG1 OMA1 OPA1 OPA3 OSBPL1A OSGEPL1 OTC OXA1L OXCT1 OXCT2 OXLD1 OXNAD1 OXR1 OXSM PABPC5 PAICS PANK2 PARK7 PARS2 PC PCBD2 PCCA PCCB PDE12 PDE2A PDF PDHA1 PDHA2 PDHB PDHX PDK1 PDK2 PDK3 PDK4 PDP1 PDP2 PDPR PDSS1 PDSS2 PET100 PET117 PEX11B PGAM5 PGS1 PHB1 PHB2 PHYH PICK1 PIF1 PIGBOS1 PINK1 PISD PITRM1 PLD6 PLGRKT PLPBP PMAIP1 PMPCA PMPCB PNKD PNPLA8 PNPO PNPT1 POLB POLDIP2 POLG POLG2 POLQ POLRMT PPA2 PPIF PPM1K PPOX PPTC7 PRDX2 PRDX3 PRDX4 PRDX5 PRDX6 PRELID1 PRELID2 PRELID3A PRELID3B PREPL PRIMPOL PRKN PRODH PRODH2 PRORP PRSS35 PRXL2A PTCD1 PTCD2 PTCD3 PTGES2 PTGR3 PTRH1 PTRH2 PUS1 PUSL1 PXMP2 PXMP4 PYCR1 PYCR2 PYURF QDPR QRSL1 QTRT1 RAB24 RAB5IF RARS2 RBFA RCC1L RDH14 RECQL4 REXO2 RFK RHOT1 RHOT2 RIDA RMDN1 RMDN3 RMND1 RNASEH1 ROMO1 RPIA RPUSD3 RPUSD4 RSAD1 RTL10 RTN4IP1 SAMM50 SARDH SCO1 SCO2 SCP2 SDHA SDHAF1 SDHAF2 SDHAF3 SDHAF4 SDHB SDHC SDHD SDR39U1 SDSL SELENOO SEPTIN4 SERAC1 SERHL2 SETD9 SFXN1 SFXN2 SFXN3 SFXN4 SFXN5 SHMT2 SIRT3 SIRT4 SIRT5 SLC25A1 SLC25A10 SLC25A11 SLC25A12 SLC25A13 SLC25A14 SLC25A15 SLC25A16 SLC25A18 SLC25A19 SLC25A20 SLC25A21 SLC25A22 SLC25A23 SLC25A25 SLC25A27 SLC25A28 SLC25A29 SLC25A3 SLC25A30 SLC25A31 SLC25A32 SLC25A33 SLC25A34 SLC25A35 SLC25A36 SLC25A37 SLC25A38 SLC25A39 SLC25A4 SLC25A40 SLC25A41 SLC25A42 SLC25A43 SLC25A44 SLC25A45 SLC25A46 SLC25A47 SLC25A48 SLC25A5 SLC25A51 SLC25A52 SLC25A53 SLC25A6 SLC30A9 SLC8B1 SLIRP SMIM20 SMIM8 SNAP29 SND1 SOD1 SPATA19 SPATA20 SPG7 SPHK2 SPHKAP SPIRE1 SPR SPRYD4 SPTLC2 SQOR STAR STARD7 STOM STOML2 STX17 STYXL1 SUCLA2 SUCLG1 SUCLG2 SUGCT SUOX SUPV3L1 SYNJ2BP TACO1 TAFAZZIN TARS2 TCAIM TDRKH TEFM TFAM TFB1M TFB2M THEM4 THEM5 THG1L THNSL1 TIMCC TIMM10 TIMM10B TIMM13 TIMM17A TIMM17B TIMM21 TIMM23 TIMM29 TIMM44 TIMM50 TIMM8A TIMM8B TIMM9 TIMMDC1 TK2 TMEM11 TMEM126A TMEM126B TMEM143 TMEM177 TMEM186 TMEM205 TMEM65 TMEM70 TMLHE TOMM20 TOMM20L TOMM22 TOMM34 TOMM40 TOMM40L TOMM5 TOMM6 TOMM7 TOMM70 TOP1MT TRAP1 TRIAP1 TRIT1 TRMT1 TRMT10C TRMT2B TRMT5 TRMT61B TRMU TRNT1 TRUB2 TSFM TSPO TST TSTD1 TTC19 TUFM TWNK TXN2 TXNRD1 TXNRD2 UCP1 UCP2 UCP3 UNG UQCC1 UQCC2 UQCC3 UQCC4 UQCR10 UQCR11 UQCRB UQCRC1 UQCRC2 UQCRFS1 UQCRH UQCRQ USP30 VDAC1 VDAC2 VDAC3 VPS13D VWA8 WARS2 XPNPEP3 YARS2 YBEY YME1L1 YRDC
Column: Table4.xlsx-Data-EnsemblGeneID_mapping_version_20200130

Paper: PMC13627009 (part 1 of 3)
